Paper: PMC8546983 (part 4 of 4)
Gene lists read by software from the paper's tables and supplementary files (Rummagene). Names were converted to human gene symbols, whatever the organism studied; row order is not kept.

Column: msystems.00820-20-sd001.xls-CD21_OA-Genes
Genes (712): RANBP2, DNM2, NRAP, PRRC2A, PIK3AP1, GALK1, TRAF3IP3, TIMP1, MS4A7, PIP4K2A, HSPA5, ANTXR2, CLPTM1L, PTK2B, HNRNPH1, CFD, FAU, GANAB, PCBP2, CD14, NDUFS2, PACRGL, GRK2, TCOF1, ITM2B, SMCHD1, NFKB2, SSRP1, CSNK1G2, HNRNPR, ANKRD11, CDT1, NT5DC2, VCP, ARPC2, TLN1, RHOB, CD164, AKAP11, RDH5, SUGP2, CCT8, MRPL21, CCNL1, COX4I1, CYBB, VPS13A, JAK1, ITGB1, SEC62, RPS11, CBX2, PHF14, PRP4K, MYO5A, CLIP3, ARNT, MBTPS1, IL27RA, CDC5L, MT-CO1, DCAF7, DCAF1, NUDT14, PSMD2, UPF2, ELOB, LDAF1, PIK3CD, ARHGAP23, RAB20, RHBDD3, PRRC2C, AIF1, PDCD4, CTDSP1, PTBP1, NUMA1, THRAP3, RBM6, RPSA, EXOSC4, CHD2, MRPL40, ZNFX1, COPE, SFPQ, ARRB1, SERBP1, ACAD9, BIRC6, EML3, HSPA8, DDX5, DIPK2A, TYROBP, NEK6, METAP2, SRRM2, HIF1A, PABPC4, TRRAP, DDX46, EP400, SF3A3, CCM2, TCEA1, ARID1A, USP9X, WSB1, GPS2, WBP4, ATP2A3, KMT2D, S100A9, BCL2L15, NCOR1, RBBP4, PRRC2B, DDB1, MISO1, MAPK1IP1L, LRP10, LYZ, ARID4B, APBB1IP, CRELD2, PPP1R12A, STAT6, CCDC136, PPIG, PSTPIP1, LPGAT1, CCDC181, HIVEP2, MED25, DKC1, TAX1BP1, CCNI, PHF20L1, RDX, GLG1, SETX, CRAMP1, VPS13B, AURKAIP1, RABGAP1L, SH2D3C, DGKA, UBR5, DDX6, USP7, PGK1, TRIM8, SLU7, NSUN2, INTS11, PHF20, VPS13D, BRD4, MT-CO2, TBC1D8, RCOR2, GMPPA, OS9, GRAMD1A, UNC93B1, MFNG, TAF3, RIPK1, LAPTM5, MCL1, EHMT1, INPPL1, VPS4B, SBNO2, CHRNG, EIF4G3, CCT3, NDUFB7, IFNAR1, NFE2, PI4KA, CCT5, BRWD1, XAB2, VEGFA, CLIC1, CTSZ, SNAPC4, HSPB1, EHBP1L1, TMEM131, MED12L, XAF1, ZC3H7A, FYB1, KDELR3, MYH9, NELFCD, NUCB2, USP24, TRIP12, GNAI2, PITPNM1, DCLRE1B, NQO2, MCM7, APRT, TSC22D3, PPM1H, WAS, ADD1, CNTRL, NIBAN1, CWF19L2, CDR2L, TAPBP, FLII, BAZ1A, CD79A, CCAR2, BAZ2A, DNAJC13, YBX3, PYCARD, MRPL14, SETD2, ZNF280B, TRA2B, ZNF414, SSR4, PSMB10, MIA3, NDUFB4, SLC2A13, PSMD1, SPTBN1, BTBD10, DENND5A, TKT, ARRDC1, SNRNP200, STAG2, RNF167, RPS2, MVP, TMEM219, FLNA, BTG1, UNC13D, HDAC5, RXFP2, ZMYND11, DKKL1, SYNE2, TMPPE, DIDO1, IER5L, CD74, IVNS1ABP, ZNF335, KARS1, HNRNPDL, A2M, PRF1, EEF2, NSRP1, RPL36A-HNRNPH2, NFKBIA, ACTG1, EIF4B, SPTLC2, MDH2, TUT7, HECTD1, MORC2, SRPRA, BCOR, USP36, OGA, SDS, BIN2, ARHGAP30, RPL10, LDB1, PM20D2, FN1, BRD2, IQGAP2, ADGRE5, S100A12, TENT5A, UBA1, ITGAL, SUN2, OAZ1, DENND1C, XPOT, RARA, EIF1AX, LUC7L3, GPATCH11, NOTCH2, EPHX2, MED13, SERTAD1, LBR, DHX58, STAT1, MAN2C1, RPL18A, SIK3, CSK, NBR1, TMEM120A, RASGRP2, SF3B2, CCNG1, PPP2R5C, BAZ2B, DYNC1H1, PCM1, ST13, WDFY4, AP5Z1, NSD1, KIF13A, RETN, DBNL, DOCK10, IFI6, EPB41, CHI3L1, ERAP1, TMEM131L, MT-CYB, AAK1, SMARCA4, NLRP12, UBAP2L, HNRNPU, CLIP1, B2M, SMAP1, AKAP12, ARHGDIA, PNRC1, PML, HNRNPA2B1, CFP, NAPRT, SHFL, SLC15A3, TMC8, PARP10, RPS3, SORL1, ARGLU1, YBX1, BRD1, ATP5F1A, STIL, TGFB1, DYRK1A, RPS10, WNK1, RBBP6, MT-ND1, MSN, ATP5MJ, CDC25B, CYBRD1, FBXL5, SREK1IP1, SLTM, TTC7A, ZMYM2, KMT2E, LGALS1, DIAPH1, MCM3AP, PNISR, DENND4B, STXBP2, CHPF2, UBE2L6, SIGIRR, COLGALT1, CLTC, FLOT1, GPR137, ACOT8, SNRNP70, XPC, STK10, NFIL3, KDM3B, HLA-DRA, TARBP1, RAD21, EIF3H, PTPRC, ATP6V0B, CLEC3B, DCAF11, CSPP1, ISOC2, PREX1, HMGCR, NCF4, MEF2C, RHOA, ODC1, HNRNPA3, HSP90AB1, DOCK2, GAPVD1, KANSL1, CALD1, IGF2R, HSP90B1, CARD9, FASTKD3, EIF4G1, SYK, ZZEF1, ASPSCR1, ACTB, TPM3, U2AF2, TRPM2, PLXNB2, MAP4K1, INKA1, SRSF3, H2AC21, UTRN, VPS13C, EFR3A, RPS17, ITGB2, GM2A, ACTN1, GNB1, ATP5F1B, TUBGCP2, FCN1, EIF2S3B, DVL1, RGS14, NDUFA2, AHNAK, U2SURP, ARHGEF2, CHMP2A, NCKAP1L, KCNT1, MYH8, ARHGEF6, ETS1, HNRNPD, ARHGEF1, PRKCSH, PPP1R9A, FNBP1, CCAR1, CWC25, ADD3, HERC1, BTK, MS4A8, LASP1, RBMX, CARD11, RPS19, SQSTM1, ITGB7, DENND4A, TUBB, RPL8, RTF1, PSMB3, SPRY2, YWHAB, JMJD1C, MT-ATP8, CREBBP, H1-10, NUAK2, SERF2, S100A8, USP34, ATP2B1, WAC, NIPBL, MBNL1, IQGAP1, SELENOW, DGKG, USP11, FAM133B, PARD3B, EMP1, COPG1, SARM1, LNP1, CLSTN1, HNRNPM, EWSR1, POLR1F, DGKD, LSM14A, CTSH, PDIA6, MT-ND2, JUP, IFIH1, HLA-DOB, CDKL1, SMARCA2, MACF1, ATN1, QSOX1, OTUD5, NFAM1, GHR, SUPT16H, FAM53B, RAB7A, TSPO, BUB1B, IL17RC, RNF10, CFL1, GATA3, RSBN1, NSD3, TM9SF3, UBE4A, MTDH, BPTF, CAPN1, STK17A, BCL7C, NBEAL2, LST1, PBXIP1, OGDH, MOV10, HP1BP3, TARS1, NEK9, HGS, YWHAZ, SIN3A, OSBPL8, HIPK3, IL1B, EFTUD2, TRPV2, ZNF638, NUP98, CYB561D1, CYBA, PINX1, SF3A1, BLK, CST3, DOCK8, ASH1L, LPIN2, TPR, CSDE1, EIF5, ITGA4, AKT2, MYL6, ZNF532, CDKL5, PDIA3, PRPF8, TOPORS, NUP188, METRNL, NCOA6, TAP1, RPS21, PIK3R5, TXNIP, JUN, IFI35, SETD5, CD53, MEFV, IDH2, NOSIP, AADACL3, LCP1, GDI2, SLC60A2, EVL, CDC42BPA, BRD7, MT-ND4L, LAS1L, RPL32, SF3B1, OBSCN, MB21D2, IRF5, IGSF8, ISG15, TMBIM6, PNN, MT-ND4, XPO6, MED12, PTP4A2, TLE5, PTPN6, TALDO1, ACO2, GNAS, H2AC20, PLEKHA2, AP5B1, SPEN, MT-ND5, PARP1, LY86, KMT2B, MAT2A, CEP164, HTT, STAT3, BLTP1, TIMP2, AAMP, TAGLN2, GMIP, YLPM1, CAPG, FUBP1, PPP1R15B, DPM3, SENP6, COPA, ACLY, FYN, PSAP, ZFC3H1, ABCF1, CD163, REXO1, H2AJ, DDX3X, ACIN1, ELF1, BRI3, SHKBP1, ASIP, FRYL, CNOT1, IRF1, EP300, TXNDC16, HERC2, FNBP4, PPP6R1, DLC1, ZNF106, TMED1, TIAL1, FMNL1, ATXN7L3, IFI30, GPATCH8, GSTM3, PRDM16, FBH1, ZEB2, TAOK2, ENAM, NFE2L2, HDAC1, CERK, RFC2, MED1, CYFIP2, UBR4, CARHSP1, KCTD12, CHD1, NDUFS7, FCHO1, PIK3R1, TRMT10C, ANKRD44, DDX39B, SREK1, EIF5B, MT-ATP6, SATB1, SRSF11, NUPR1, S100A4, RNASEK, ANKRD12, SCN2A, ECI2, COX7A1
